Paper: PMC7076158 (part 6 of 7)
Gene lists read by software from the paper's tables and supplementary files (Rummagene). Names were converted to human gene symbols, whatever the organism studied; row order is not kept.

Column: Table_1.XLS-T08_CIRI_Predict-Symbol
Caption: generated for each sample with different regions of the genome (Figure 1A). The CIRI (**Supplementary Table S1**)  Click here for additional data file
Genes (2311): AAAS, AAGAB, AARS1, AASDH, AASS, ABAT, ABCA13, ABCA3, ABCB10, ABCB6, ABCB7, ABCC1, ABCC4, ABCC5, ABCD4, ABCG2, ABHD12, ABHD2, ABI1, ABI2, ABR, ACACA, ACACB, ACAP1, ACBD6, ACER2, ACER3, ACOT8, ACSF3, ACSL3, ACSL6, ACSS1, ACTR1A, ACTR3, ACVR2A, ADA2, ADAMTS17, ADARB1, ADAT1, ADCY7, ADCY9, ADGRE2, ADGRE3, ADGRE5, ADGRG1, ADIPOR2, ADNP, ADPGK, AEBP2, AFF1, AFF4, AFTPH, AGAP1, AGFG1, AGGF1, AGK, AGO2, AGPAT4, AGTPBP1, AK2, AKAP10, AKAP13, AKAP7, AKAP8L, AKNA, AKR1E2, AKT2, AKTIP, ALAS1, ALG13, ALG6, ALG8, ALKBH5, ALS2, AMBRA1, AMD1, AMFR, AMY2B, ANAPC1, ANAPC7, ANK1, ANKAR, ANKH, ANKHD1-EIF4EBP3, ANKIB1, ANKMY1, ANKRD11, ANKRD13C, ANKRD17, ANKRD27, ANKRD36, ANKRD44, ANKRD46, ANO10, ANO6, ANP32B, ANXA7, AOPEP, AP1B1, AP1G1, AP2A2, AP2B1, AP3B1, AP3D1, AP4E1, AP5M1, APBA2, APBB1IP, APLF, APLP2, APOOL, APPL2, ARAP1, ARAP2, ARAP3, ARCN1, AREL1, ARFGAP3, ARFGEF2, ARHGAP10, ARHGAP11B, ARHGAP12, ARHGAP15, ARHGAP19, ARHGAP26, ARHGEF12, ARHGEF19, ARHGEF3, ARHGEF7, ARID1A, ARID1B, ARID2, ARIH1, ARIH2, ARL8B, ARMC1, ARMC8, ARMH3, ARNT, ARPC1A, ARRDC5, ARSG, ART4, ARV1, ASAP1, ASB1, ASB7, ASCC2, ASH1L, ASH2L, ASXL1, ASXL2, ATAD2, ATAD2B, ATAD5, ATE1, ATF1, ATF2, ATF6, ATF6B, ATF7IP, ATG13, ATG14, ATG5, ATG7, ATL3, ATM, ATOSA, ATP10A, ATP11A, ATP11B, ATP13A1, ATP13A3, ATP1B3, ATP23, ATP2B1, ATP2B4, ATP2C1, ATP5F1C, ATP6V0A1, ATP7A, ATP8B1, ATP8B4, ATP9B, ATXN1, ATXN10, ATXN2, ATXN7, ATXN7L1, AURKA, AVL9, AXIN1, B4GALT6, BABAM1, BACE2, BACH1, BANP, BARD1, BAZ1A, BAZ2A, BAZ2B, BBS7, BBS9, BBX, BCAS3, BCL11B, BCL2, BCL3, BCL7B, BICRAL, BIN2, BIRC2, BIRC6, BIVM, BKGD, BLTP3A, BMP2K, BMPR2, BORA, BPTF, BRAF, BRAP, BRCA1, BRD1, BRD2, BRD4, BRF1, BRIP1, BRIX1, BROX, BRPF1, BRPF3, BRWD1, BRWD3, BTAF1, BTBD10, BUB1, BUD23, C19orf47, C1RL, C1orf50, C2CD3, C2orf42, C5orf15, C6orf136, C6orf89, CA1, CACHD1, CACNA1C, CACNA1D, CACTIN, CADM4, CALCOCO1, CALCOCO2, CAMK1D, CAMKK2, CAMKMT, CAMLG, CAMSAP1, CANX, CAPN15, CAPRIN1, CAPRIN2, CARD11, CARD6, CARF, CARHSP1, CARM1, CARMIL1, CARNMT1, CASP2, CASTOR2, CAT, CATSPERG, CBFA2T2, CBFB, CBL, CBLB, CC2D1A, CCAR1, CCDC102A, CCDC126, CCDC134, CCDC138, CCDC15, CCDC180, CCDC22, CCDC47, CCDC57, CCDC66, CCDC7, CCDC88C, CCDC9, CCDC91, CCNB1, CCNE2, CCNI, CCNY, CCNYL1, CCSER2, CCT2, CCZ1, CCZ1B, CD109, CD200R1, CD226, CD300LF, CD36, CD44, CD83, CD99L2, CDC123, CDC14A, CDC14B, CDC16, CDC27, CDC42, CDC42BPA, CDC7, CDH1, CDIN1, CDK10, CDK11B, CDK17, CDK19, CDK5RAP2, CDK7, CDK8, CDKAL1, CDKN3, CDYL, CDYL2, CELF1, CELF2, CELSR1, CENPI, CENPL, CENPN, CENPP, CEP128, CEP162, CEP192, CEP20, CEP250, CEP350, CEP43, CEP57L1, CEP63, CEP70, CEP72, CEP85L, CEP89, CEP95, CEP97, CEPT1, CERS6, CES2, CHD1L, CHD2, CHD6, CHD7, CHD8, CHD9, CHEK2, CHFR, CHPT1, CHST11, CHST12, CHST15, CHSY1, CIZ1, CKAP5, CLASP1, CLASRP, CLCN7, CLDN15, CLEC16A, CLEC2D, CLHC1, CLIC2, CLIC4, CLINT1, CLIP2, CLIP4, CLK1, CLN3, CLN6, CMC1, CMTM3, CMTM7, CNIH4, CNOT1, CNOT10, CNOT11, CNOT2, CNOT4, CNOT6, CNOT6L, CNOT9, CNST, CNTLN, CNTNAP3, CNTRL, CNTROB, COA1, COBLL1, COG3, COG4, COLGALT1, COPA, COPB2, COPG1, COPS3, COQ10B, COQ8B, CORO1C, CORO2A, CPEB1, CPEB4, CPOX, CPSF6, CPT1A, CR1, CR1L, CRAMP1, CRAT, CRBN, CREB1, CREB3L2, CREBBP, CRIM1, CRK, CRKL, CRLS1, CRPPA, CRTC3, CRY1, CRY2, CSE1L, CSF2RA, CSGALNACT1, CSNK1G3, CTBP1, CTBP2, CTC1, CTCF, CTDP1, CTIF, CTNNBIP1, CTSA, CTSZ, CUL3, CUX1, CYB561A3, CYBRD1, CYFIP2, CYSTM1, DAGLB, DAP3, DAZAP2, DCAF1, DCAF10, DCAF15, DCAF17, DCAF5, DCAF6, DCAF7, DCLRE1B, DCLRE1C, DCP1A, DCP2, DCTD, DCTN2, DCTN4, DCTN6, DCUN1D4, DDI2, DDTL, DDX27, DDX42, DDX6, DEAF1, DEF6, DEF8, DEGS1, DEK, DENND1A, DENND1B, DENND3, DENND4A, DENND4C, DENND6A, DEPDC5, DERL1, DERL2, DGKD, DGKZ, DHDDS, DHPS, DHRS3, DHRSX, DHTKD1, DHX29, DHX33, DHX34, DHX37, DHX8, DIAPH1, DIAPH3, DIP2A, DIP2B, DIPK2A, DISC1, DKC1, DLAT, DLG1, DMTN, DMXL1, DNA2, DNAAF5, DNAI4, DNAJA4, DNAJB12, DNAJB6, DNAJC16, DNAJC5, DNAJC6, DNAJC7, DNASE2, DNM3, DNMT1, DNMT3A, DNMT3B, DOCK11, DOCK5, DOCK8, DOK6, DOP1B, DOT1L, DPF3, DPP3, DPY19L1, DROSHA, DSTYK, DTHD1, DTL, DTNB, DTWD2, DUS2, DUSP6, DYM, DYNC1H1, DYRK1A, DYRK1B, DYSF, DZIP3, E2F1, E2F2, ECD, ECE1, ECPAS, ECSIT, ECT2, EDC3, EEF1AKMT1, EEFSEC, EFCAB13, EFCAB14, EFR3A, EHMT1, EIF1B, EIF2A, EIF2AK1, EIF2AK2, EIF2AK4, EIF2B5, EIF3A, EIF3D, EIF3H, EIF4B, EIF4E3, EIF4ENIF1, EIF4G3, EIF5, ELF1, ELF2, ELK4, ELL2, ELMOD3, ELOVL5, EMB, EMC3, EMILIN2, EML2, EML4, EMSY, ENGASE, EP300, EP400, EPB41, EPB41L4A, EPC1, EPC2, EPHB1, EPHB4, EPN2, EPRS1, EPS15, EPS15L1, ERBB2, ERBIN, ERCC6, ERI3, ERICH1, ERMAP, ERMARD, ERMP1, ERN1, ESYT2, ETFA, ETS1, ETV6, EVA1C, EVC2, EVI5, EXO1, EXO5, EXOC4, EXOSC1, EXOSC10, EXOSC9, EXT2, EXTL3, EYA3, EZH1, EZH2, FADS2, FAF1, FAF2, FAM114A2, FAM117A, FAM120A, FAM120B, FAM13A, FAM13B, FAM168B, FAM169A, FAM174B, FAM193A, FAM193B, FAM3A, FAM53A, FAM53B, FANCA, FANCI, FANCL, FAR2, FARP2, FARS2, FARSA, FASTKD1, FBRS, FBRSL1, FBXL17, FBXL18, FBXL20, FBXL3, FBXL4, FBXL5, FBXO11, FBXO33, FBXO7, FBXO9, FBXW4, FBXW7, FCGBP, FCHO1, FCHO2, FCRL3, FCSK, FDFT1, FECH, FEM1C, FGD3, FGFR1OP2, FGGY, FHDC1, FHIP1B, FHIP2A, FHIT, FIP1L1, FKBP8, FLACC1, FLCN, FLI1, FLT3LG, FLVCR1, FNBP4, FNDC3B, FNIP1, FNTA, FOCAD, FOXJ2, FOXJ3, FOXK1, FOXK2, FOXM1, FOXN2, FOXN3, FOXO1, FOXO3, FOXP1, FOXRED1, FRMD4A, FRMD8, FRY, FRYL, FSD1L, FTO, FUT8, FYB1, FZR1, G2E3, G3BP1, GAB1, GAB3, GABPB1, GABPB2, GADD45GIP1, GAK, GALK2, GALNS, GALNT10, GANAB, GAPVD1, GARRE1, GAS2L3, GATAD2A, GATAD2B, GBA1, GCAT, GCLC, GCLM, GCN1, GCNT2, GDI2, GDPD5, GFOD2, GGA3, GIGYF2, GIMAP8, GIN1, GINM1, GLB1, GLCCI1, GLE1, GLG1, GLIS3, GLUD1, GLYR1, GMIP, GNAI2, GNAQ, GNAZ, GNB1, GNB4, GNG7, GOLGA1, GOLGA4, GOLM1, GOLM2, GON4L, GPAT4, GPATCH1, GPATCH2L, GPBP1, GPBP1L1, GPCPD1, GPLD1, GPR155, GPR75-ASB3, GRB10, GRHPR, GSAP, GSE1, GSK3B, GSPT1, GSR, GTF2B, GTF2E1, GTF3C2, GTF3C5, GTSE1, GUSB, GXYLT1, GYPB, HABP4, HADHB, HAGH, HAL, HAT1, HAUS1, HAUS4, HAUS6, HBS1L, HDAC1, HDAC5, HDAC9, HEATR5A, HEATR5B, HECA, HECTD1, HECTD4, HELZ, HEPACAM2, HERC1, HERC2, HERC4, HERPUD1, HERPUD2, HEXB, HGS, HIBADH, HIF1A, HIKESHI, HINFP, HIP1, HIPK2, HIPK3, HIVEP3, HK1, HMBOX1, HMGCL, HMGCR, HMGCS1, HNRNPC, HNRNPD, HNRNPL, HOOK3, HP1BP3, HPS4, HPS5, HROB, HSF5, HTT, HUWE1, HYCC1, HYCC2, IBTK, ICE2, IFFO1, IFI16, IFI6, IFITM2, IFNAR1, IFNGR2, IFNLR1, IFT122, IFT52, IFT80, IGF1R, IGF2BP2, IGF2R, IGSF9B, IKZF1, IL12RB1, IL15RA, IL21R, IL27RA, IL3RA, IL40, IL4R, IL6R, ILF2, ILKAP, ILRUN, IMMP1L, IMPA2, INO80, INO80C, INO80D, INPP5A, INPP5B, INSR, INTS2, INTS6L, INTS7, INTU, IPO11, IPO9, IQCH, IQSEC1, IRAK3, ISOC1, IST1, ITCH, ITFG2, ITGA4, ITGAD, ITGAL, ITGAM, ITGAX, ITK, ITPA, ITPKC, JADE1, JADE2, JAK2, JAK3, JAZF1, JMJD1C, KANK2, KANSL1, KANSL1L, KANSL2, KANSL3, KAT2B, KAT6B, KATNAL1, KBTBD2, KCMF1, KCNQ1, KDELR2, KDM1A, KDM1B, KDM3B, KDM4B, KDM4C, KDM5D, KDM7A, KDM8, KEAP1, KEL, KHDC4, KIAA0319L, KIAA0586, KIAA1191, KIDINS220, KIF18A, KIF18B, KIF24, KIFAP3, KIFBP, KIFC1, KLF7, KLHDC10, KLHDC2, KLHDC4, KLHL2, KLHL24, KLHL8, KLRD1, KMT2A, KMT2C, KMT2E, KMT5A, KMT5B, KNL1, KPNA5, KRABD5, KREMEN1, KRIT1, L3MBTL4, LAMP1, LARP1B, LARP4, LARP4B, LARS1, LAT2, LATS1, LBR, LCAT, LCK, LCLAT1, LCOR, LCORL, LDB1, LDB3, LDLR, LDLRAD3, LDLRAD4, LEF1, LEPROTL1, LETMD1, LGR6, LIG1, LIG3, LIMK1, LIN54, LIN9, LITAF, LLGL2, LMBR1, LMBR1L, LMF1, LMTK2, LNPEP, LNPK, LNX2, LONP2, LPAR3, LPIN2, LPP, LPXN, LRBA, LRCH1, LRCH3, LRR1, LRRC23, LRRC28, LRRC43, LRRC58, LRRC8A, LRRC8C, LRRFIP2, LRRK1, LRRK2, LRWD1, LSM14A, LSM14B, LTBP1, LTBP4, LUC7L3, LY9, LYST, LZIC, MACO1, MACROH2A1, MAD1L1, MAML1, MAML2, MAML3, MAN1A2, MAN2A1, MAN2B2, MANBA, MAP2K1, MAP2K2, MAP2K3, MAP2K4, MAP3K1, MAP3K4, MAP3K5, MAP4K1, MAP4K5, MAPDA, MAPK1, MAPK8, MAPK9, MAPKAPK5, MARK3, MARK4, MAST3, MASTL, MATR3, MAZ, MBNL1, MBNL3, MBOAT1, MBOAT2, MBP, MBTD1, MCM10, MCM4, MCTP2, MCU, MCUB, MDGA1, MED1, MED12L, MED13, MED13L, MED14, MED17, MED27, MEF2A, MEF2D, MEGF9, MELK, METTL15, METTL25, METTL3, METTL4, METTL9, MFSD11, MFSD2A, MFSD8, MGA, MGAM, MGAT5, MGME1, MGRN1, MIB1, MICAL3, MID2, MIDEAS, MIER2, MIGA1, MIMS1, MINDY3, MINPP1, MIS18BP1, MKLN1, MLLT1, MLLT10, MLXIP, MLYCD, MMD, MMS19, MMS22L, MNT, MON2, MORC3, MPP1, MRI1, MROH1, MRPL2, MRPL22, MRPL47, MRTFA, MTBP, MTHFR, MTMR1, MTMR14, MTMR3, MTO1, MTOR, MTR, MTRF1, MTSS1, MUTYH, MVB12B, MVP, MYBL1, MYBL2, MYBPC3, MYCBP2, MYH10, MYH11, MYO19, MYO1F, MYO9B, MZF1, N4BP2L2, NAA15, NAAA, NAB1, NACC1, NACC2, NAGLU, NAGPA, NAP1L4, NARF, NARS2, NBAS, NBPF12, NCAPD2, NCAPG, NCK2, NCOA1, NCOA2, NCOA4, NCOA6, NCOR1, NCOR2, NCR1, NDC1, NDST1, NDUFA10, NDUFB2, NDUFS1, NDUFS4, NECTIN1, NEDD1, NEDD4L, NEIL3, NEK1, NEK4, NEK7, NEK9, NEMP1, NFAM1, NFAT5, NFATC1, NFATC2, NFATC2IP, NFATC3, NFE2, NFE2L2, NFIA, NFIX, NFX1, NHLRC2, NIBAN2, NIPAL3, NIPBL, NIPSNAP3A, NLK, NLRP12, NMRAL1, NNT, NOD1, NOL10, NOP14, NPAT, NPHP4, NPLOC4, NPRL3, NPTN, NR2C2, NR3C1, NRF1, NRXN1, NRXN3, NSD1, NSD2, NSD3, NSFL1C, NSUN4, NTNG2, NUBPL, NUDC, NUP153, NUP155, NUP188, NUP205, NUP210, NUP214, NUP35, NUP50, NUP54, NUP58, NUP62CL, NUP85, NUP88, NUP98, NUSAP1, NXPE3, OAT, OCRL, ODF2, OGDH, OGG1, OMA1, OPA1, OPTN, ORC2, ORC4, ORC5, OSBP, OSBPL11, OSBPL2, OSBPL3, OSBPL9, OTUD7B, OXCT1, OXNAD1, P2RX1, P2RX4, PABPC1, PACRGL, PACS1, PADI4, PAFAH1B1, PAIP2, PAK1IP1, PAK2, PAM, PAN3, PAPOLA, PARN, PARP12, PARP4, PARP8, PARPBP, PASK, PATL1, PAXBP1, PAXIP1, PBRM1, PBX1, PBX3, PCBP2, PCCA, PCCB, PCED1B, PCF11, PCGF6, PCMT1, PCMTD1, PCNT, PCNX1, PCNX2, PCSK6, PDCD10, PDCD11, PDE3B, PDE4D, PDE8A, PDHX, PDIA6, PDLIM2, PDLIM5, PDPR, PDS5A, PDS5B, PDSS1, PEAK1, PFKFB4, PFKP, PGAM5, PGAP3, PGLS, PGPEP1, PGS1, PHACTR2, PHACTR4, PHC3, PHF20, PHIP, PHKB, PHLDB3, PHLPP2, PHRF1, PHYKPL, PI4KB, PIAS1, PIAS2, PICALM, PIGB, PIGG, PIGH, PIGN, PIGU, PIGV, PIK3AP1, PIK3C3, PIK3CA, PIK3CD, PIK3R2, PIKFYVE, PILRB, PIP4K2A, PIP4P2, PIP5K1A, PIP5K1C, PIP5KL1, PITPNM2, PITRM1, PKD1L3, PKHD1L1, PKN1, PKN2, PKNOX1, PKP4, PLA2G6, PLCG2, PLEKHG2, PLEKHM1, PLEKHM2, PLEKHM3, PLPBP, PLVAP, PLXNC1, PNPLA6, POC1B, POGZ, POLD1, POLDIP2, POLE2, POLQ, POLR1A, POLR2A, POLR2E, POLR3C, POLR3GL, POM121C, POU2F1, PPA2, PPARA, PPFIA1, PPIF, PPIL2, PPIL3, PPIL4, PPM1A, PPP1CB, PPP1R10, PPP1R37, PPP1R7, PPP2R1B, PPP2R2D, PPP2R3B, PPP2R3C, PPP2R5A, PPP2R5C, PPP3CC, PPP4R1, PPP4R3A, PPP4R3B, PPP6R1, PPP6R2, PPP6R3, PPWD1, PRAG1, PRCC, PRDM15, PRDM2, PRIM2, PRIMPOL, PRKAB1, PRKAR1B, PRKCB, PRKCE, PRKCZ, PRKD3, PRKDC, PRMT2, PRMT5, PROSER3, PRPSAP1, PRPSAP2, PRR11, PRR12, PRR4, PRR5L, PRRC1, PRRC2C, PRUNE1, PSD3, PSEN1, PSMA7, PSMB1, PSMD1, PSMD4, PSMD9, PSME4, PSMG2, PSPC1, PTBP3, PTCD3, PTDSS1, PTEN, PTER, PTGR1, PTK2, PTP4A2, PTPN11, PTPN22, PTPN23, PTPN4, PTPN7, PTPN9, PTPRA, PTPRF, PTPRJ, PTTG1IP, PUM1, PUM2, PXYLP1, QRICH2, QSOX2, QTGAL, QTMAN, R3HCC1L, R3HDM1, R3HDM2, RAB11FIP1, RAB11FIP3, RAB11FIP5, RAB27A, RAB3D, RAB3IP, RAB7A, RABEPK, RABGAP1, RABGAP1L, RABGEF1, RABGGTA, RACGAP1, RACK1, RAD18, RAD23B, RAD51C, RAD52, RAD54L2, RAD9B, RALB, RALBP1, RALGDS, RALY, RANBP10, RANBP17, RANBP2, RANBP9, RANGAP1, RAP1GAP2, RAPGEF1, RAPGEF2, RARS1, RASA1, RASA2, RASA3, RASGRP1, RASGRP3, RASSF3, RBAK-RBAKDN, RBBP8, RBCK1, RBL1, RBL2, RBM23, RBM25, RBM26, RBM33, RBM39, RBM4, RBM47, RBM5, RBM6, RBMS1, RBPMS2, RBX1, RC3H1, RC3H2, RCC2, RCL1, RDH11, RECQL5, RELB, RELL1, REPS1, REPS2, RERE, REV1, REV3L, REXO4, RFC2, RFWD3, RFX1, RFX2, RFXANK, RGCC, RGS6, RHAG, RHBDD1, RHBDF2, RHCE, RHD, RHEB, RHOBTB3, RHOF, RHOH, RHOT1, RIC8B, RICTOR, RIF1, RILPL1, RIN3, RIPK1, RLF, RMC1, RMDN3, RMND5A, RNASEH2B, RNF10, RNF114, RNF122, RNF126, RNF13, RNF144A, RNF145, RNF152, RNF168, RNF170, RNF19A, RNF19B, RNF213, RNF216, RNF217, RNF220, RNF24, RNF34, RNF38, RNPEP, RNPS1, RO60, RPA1, RPAP2, RPH3AL, RPL14, RPRD1B, RPS5, RPS6KB1, RPS6KC1, RPTOR, RREB1, RRM1, RRN3, RSBN1L, RSF1, RSL1D1, RSPH14, RSU1, RTF2, RTN1, RTN4, RUNX1, RUSC2, RUVBL1, RYK, SAFB, SAFB2, SAMD3, SAP130, SAV1, SAXO6, SBNO1, SBNO2, SCAF8, SCAP, SCARF1, SCFD1, SCLT1, SCMH1, SCML4, SCNM1, SCYL2, SDF4, SDHAF2, SEC11A, SEC14L3, SEC14L4, SEC22A, SEC22C, SEC23B, SEC23IP, SEC24A, SEC24B, SEC24C, SEC31A, SEC63, SEL1L3, SELENBP1, SELENOI, SELENOT, SEMA4B, SENP1, SENP2, SENP5, SENP7, SEPSECS, SERGEF, SERINC3, SERINC5, SERPINE2, SESN1, SETBP1, SETD2, SETD3, SETDB1, SETDB2, SETX, SF3B3, SFI1, SFMBT1, SFMBT2, SFT2D2, SFXN5, SGMS1, SGSM1, SGTA, SH2B3, SH2D3A, SH2D3C, SH2D4B, SH3BP1, SH3KBP1, SHKBP1, SHOC2, SIAE, SIDT1, SIK3, SIN3A, SIPA1L1, SIPA1L3, SIRAL2, SIRT1, SIRT5, SIRT6, SKA3, SKAP1, SKI, SKP1, SLAIN1, SLAIN2, SLAMF1, SLBP, SLC10A7, SLC11A1, SLC11A2, SLC12A6, SLC12A7, SLC14A1, SLC15A4, SLC19A1, SLC19A2, SLC20A1, SLC20A2, SLC22A16, SLC22A23, SLC22A4, SLC24A3, SLC24A4, SLC25A16, SLC25A21, SLC25A24, SLC25A26, SLC25A42, SLC25A43, SLC26A8, SLC27A4, SLC2A1, SLC2A14, SLC30A6, SLC30A7, SLC33A1, SLC35A5, SLC35D2, SLC35E2B, SLC36A1, SLC37A3, SLC38A1, SLC38A10, SLC38A5, SLC38A7, SLC38A9, SLC39A11, SLC39A8, SLC3A2, SLC41A3, SLC43A1, SLC43A3, SLC44A2, SLC45A4, SLC60A2, SLC66A2, SLC6A9, SLC71A1, SLC7A1, SLC7A5, SLC7A6, SLC8A1, SLC8B1, SLC9A1, SLC9A7, SLC9A8, SLC9A9, SLC9B2, SLC9D1, SLCO3A1, SLF1, SLF2, SLFN11, SLFN12L, SLIT1, SLMAP, SLTM, SLX4IP, SMAD2, SMAD3, SMAD4, SMARCA2, SMARCA4, SMARCA5, SMARCB1, SMARCC1, SMARCC2, SMARCD1, SMC1A, SMC6, SMG1, SMPD4, SMURF1, SMYD4, SNAP47, SNRK, SNTB1, SNTB2, SNX1, SNX11, SNX13, SNX14, SNX20, SNX22, SNX25, SNX29, SNX5, SOAT1, SORBS1, SOS2, SOX13, SOX6, SP100, SP3, SPAG9, SPAST, SPECC1, SPECC1L, SPG11, SPG21, SPG7, SPI1, SPIDR, SPMAP2L, SPPL3, SPTA1, SRBD1, SRCAP, SREBF2, SRPK2, SRSF3, SRSF4, SS18, SS18L1, SSH2, ST3GAL3, ST3GAL4, ST6GAL1, ST8SIA4, STAG1, STAM, STAM2, STARD9, STAT2, STAT3, STAU1, STAU2, STIL, STK10, STK17B, STK24, STK3, STK35, STK39, STK4, STOM, STPG4, STRADA, STRN3, STT3A, STT3B, STX16, STX6, STXBP5, STYK1, STYXL1, SUCO, SUGP1, SULF2, SUMF1, SUN1, SUPT16H, SUPT20H, SUSD1, SUSD3, SUZ12, SWT1, SYAP1, SYMPK, SYNE1, SYNJ1, SYNRG, SYPL1, SYT11, SYTL3, TAB1, TAB2, TAB3, TACC1, TACC3, TAF1, TAF12, TAF2, TAF4, TAF4B, TAF8, TAL1, TANC2, TANGO6, TANK, TARBP1, TARS2, TASOR, TASOR2, TBC1D1, TBC1D12, TBC1D13, TBC1D14, TBC1D22A, TBC1D22B, TBC1D23, TBC1D2B, TBC1D31, TBC1D5, TBCCD1, TBCD, TBCEL, TBCK, TBL1XR1, TBPL1, TBX19, TBX21, TC2N, TCERG1L, TCF12, TCF25, TCTN2, TDRD3, TECR, TENT2, TENT4A, TEP1, TERF2, TET2, TET3, TEX10, TEX2, TEX264, TFAP4, TFDP1, TFDP2, TFG, TFPI, TFR2, TFRC, TGFB1, TGFBR3, THADA, THOC2, TIAL1, TIMELESS, TIMM23B, TIMMDC1, TJP3, TLCD4, TLE3, TLE4, TLK1, TLK2, TLR4, TM2D1, TM4SF19, TM7SF3, TM9SF2, TM9SF3, TMBIM4, TMC6, TMCC1, TMCC2, TMED2, TMEM106A, TMEM106B, TMEM109, TMEM116, TMEM120B, TMEM126B, TMEM128, TMEM131, TMEM131L, TMEM135, TMEM138, TMEM161B, TMEM164, TMEM165, TMEM181, TMEM184B, TMEM209, TMEM245, TMEM268, TMEM38A, TMEM38B, TMEM39B, TMEM41B, TMEM50A, TMEM59, TMEM63A, TMEM71, TMEM94, TMLHE, TMTC2, TMTC4, TMX1, TMX4, TNFRSF11A, TNFRSF21, TNIK, TNK2, TNPO1, TNPO2, TNPO3, TNRC18, TNRC6A, TNRC6B, TNRC6C, TOGARAM1, TOLLIP, TOP1, TOP3A, TOP6BL, TP53BP2, TPCN1, TPM4, TPR, TPRA1, TPST1, TPST2, TPX2, TRABD2A, TRAF3, TRAF5, TRAK1, TRAK2, TRAM1, TRAPPC10, TRAPPC8, TRAPPC9, TRDMT1, TRERF1, TRIM11, TRIM14, TRIM58, TRIP12, TRIP4, TRIT1, TRMT2B, TRNAU1AP, TROAP, TRPM7, TRRAP, TSC1, TSC2, TSEN2, TSG101, TSHZ1, TSLIG2, TSN, TSNARE1, TSPAN15, TSPAN5, TTBK2, TTC13, TTC17, TTC22, TTC39C, TTC7B, TTL, TTLL1, TTLL12, TTLL5, TTN, TTPAL, TUBGCP3, TUBGCP4, TULP4, TUT7, TWSG1, TXNDC11, TXNDC16, TXNL1, TXNL4B, TXNRD1, TYW1, TYW1B, UBA2, UBA7, UBAC2, UBAP1, UBAP2, UBAP2L, UBASH3B, UBE2C, UBE2D2, UBE2F, UBE2G1, UBE2J2, UBE2K, UBE2R2, UBE3A, UBE3B, UBE3C, UBE3D, UBE4A, UBE4B, UBQLN1, UBR1, UBR2, UBR3, UBR4, UBR5, UBXN4, UBXN7, UBXN8, UCKL1, UGGT1, UGP2, UHRF2, UIMC1, ULK2, UNK, UNKL, UQCRC2, UROS, USP1, USP10, USP12, USP14, USP15, USP22, USP25, USP3, USP31, USP32, USP33, USP34, USP36, USP37, USP4, USP48, USP6NL, USP7, USP8, USP9X, UTP4, UTRN, UTY, VAC14, VAPA, VAPB, VASP, VDAC3, VIRMA, VMP1, VPS11, VPS13A, VPS13B, VPS13C, VPS26C, VPS35, VPS35L, VPS36, VPS37A, VPS37C, VPS50, VPS53, VPS8, VRK1, VRK3, VWA8, WAC, WAPL, WASHC3, WASHC5, WBP1L, WDFY3, WDFY4, WDR20, WDR26, WDR27, WDR33, WDR37, WDR5, WDR59, WDR7, WDR74, WDR76, WEE1, WIPI1, WIZ, WNK1, WRN, WRNIP1, WWC3, WWOX, XAB2, XPNPEP1, XPNPEP3, XPO1, XPO5, XPO6, XPO7, XPOT, XPR1, XRCC1, XRCC5, XRN1, XRN2, XYLT1, YAF2, YEATS2, YIPF6, YME1L1, YPEL1, YPEL2, YTHDC2, YTHDF1, YTHDF2, YWHAE, YY1AP1, ZBTB11, ZBTB16, ZBTB40, ZBTB44, ZBTB46, ZC3H18, ZC3H4, ZC3H7A, ZC3H7B, ZC3HAV1, ZC3HC1, ZCCHC14, ZCCHC2, ZCCHC24, ZCCHC4, ZCCHC7, ZCCHC8, ZDHHC14, ZDHHC17, ZDHHC20, ZDHHC21, ZDHHC24, ZDHHC3, ZDHHC4, ZDHHC5, ZDHHC7, ZEB1, ZER1, ZFAND3, ZFAND4, ZFAND6, ZFAT, ZFC3H1, ZFP57, ZFP90, ZFR, ZFX, ZFY, ZFYVE1, ZFYVE26, ZFYVE28, ZKSCAN1, ZMIZ1, ZMPSTE24, ZMYM2, ZMYM4, ZMYM6, ZMYND11, ZMYND8, ZNF114, ZNF124, ZNF133, ZNF142, ZNF207, ZNF236, ZNF276, ZNF280D, ZNF292, ZNF333, ZNF335, ZNF341, ZNF346, ZNF362, ZNF367, ZNF398, ZNF410, ZNF444, ZNF451, ZNF510, ZNF516, ZNF525, ZNF585A, ZNF585B, ZNF586, ZNF587, ZNF609, ZNF611, ZNF623, ZNF638, ZNF652, ZNF680, ZNF683, ZNF707, ZNF766, ZNF778, ZNF789, ZNF79, ZNF8, ZNF808, ZNF81, ZNF814, ZNF862, ZNFX1, ZNHIT1, ZNRF2, ZRANB1, ZSCAN21, ZSCAN25, ZSWIM6, ZSWIM9, ZWILCH, ZZEF1
